Gene lists read by software from the paper's tables and supplementary files (Rummagene). Names were converted to human gene symbols, whatever the organism studied; row order is not kept.

Genes (55): PHF23 APBA3 CDK4 GPR87 RARB FGFR2 USP36 CXCL10 FGF6 HSD3B1 ENDOV MLPH MTMR7 SGK2 ID3 TUBGCP4 TSHB CDK6 CCND3 ALX1 CAPNS2 LIF TTK BOD1 TRIM3 MECP2 HOXA1 MAS1L CREB5 KLHL28 RSL1D1 PAX7 WDPCP SLCO1B1 MDM4 ZNF16 ETV5 ZBTB9 PRDX4 CHRM2 IDI1 EPHA7 MAPK11 GLRX3 ISG20 SYN3 RARG NR1I3 KRT6A PLA2G10 LMO1 C1QTNF9 VSX2 OR9Q1 LBR
Column: NIHMS1544229-supplement-2.xlsx-Supplementary_Table_2-Relative_population_doubling_in_arrayed_validation_screen_with_CSS_enzalutamide
Caption: the CSS arm and 107 hits in the CSS + enzalutamide arm (Figure 1B; **Table S1**)

Genes (384): BRDT SWAP70 SLC29A2 GUCY1B1 E2F1 CDCA5 ARHGAP11A ITPR1 ANP32E TSGA10 RUMY4 TNFSF15 DSC3 HERC6 FAM110B POLQ PLK2 PLEKHO1 DNAJC1 PLD1 SLC25A29 ACER3 AJM1 GOLGA8B HERC3 TMEM163 TGIF1 SKP2 DIXDC1 UGT2B17 PELI2 CDS1 RAB27A HACL1 LAD1 ARHGAP29 SPRY4 LRRC31 EHMT2 TOM1L2 SLC9A7 TSPAN6 VPS54 TLL1 CA13 KCNMA1 CAPN5 TRPV6 CAB39L RIN2 NDC80 FIRRM TMEM52 SLC30A4 GINS2 ENPP5 NECTIN3 UTP25 LRRTM3 RDH11 PIK3R1 GPR158 PAX1 SRGAP3 CD177 MMP16 RFC5 EPHA7 SLC39A8 TMEM229B MAPK8IP1 LZTS1 RFC3 CD200 CDC7 LIG1 WWP1 E2F2 PHLDA2 DNA2 SMTN HSPA14 ALYREF OPRK1 OPTN DTL DFFB PXDN GNAI1 SLC12A6 STBD1 ADISSP EPHA2 ETFDH CLMN TLE1 ANP32B ADAM9 MME GRK3 SULT1A1 MCM3 ASPM SCPEP1 PRR11 CDC14A NDUFB4 DZIP3 NIPAL2 ANKRD28 KLF13 ERBIN DEGS1 FAM135A TNKS2 CHRM3 NEK1 AK3 CDK2 HJURP DMXL1 CDCA7L PDLIM5 GALK1 ZNF367 MVP IGFBP3 EFNA5 ALCAM ZC3H12A QNG1 EPAS1 HTR2C CNKSR3 NUP188 EIF4EBP1 USP25 ARG2 NLGN1 KIF20B PSRC1 ADGRA2 AURKB C4orf46 NAV3 DDAH2 CACNA1H CACYBP SMAD9 FBLN2 GNG4 MYC ARHGAP6 RASEF MORC3 TMEM184C ALDH3B2 ZMIZ1 CTSC SNRPD1 DPYSL3 CXADR SYTL2 ATP8A1 TCIM WDHD1 JAG1 TRPS1 RRM1 CD2AP ATP6V1H CHPT1 ADAMTS1 CLCN3 TAB3 AGT ZNF703 H1-2 TULP4 ARAP2 KCNN2 DOCK4 WDFY3 IL6ST POLA2 PITPNM1 PTPRK NCAPG DNAAF11 KIF2C LPCAT4 DSC2 RNASEH2A ERCC6L TK1 ISYNA1 MBOAT2 KIF4A URB2 AMOTL1 DDX19B WDR72 LBR NUP35 SGPP1 PTPN21 SNRNP40 ARL6IP5 MAP2 ARMCX4 COBLL1 COLEC12 MYLK BCL6 CPE MYRIP SUV39H2 CCNG2 LHFPL2 SLITRK6 LSM4 NAALADL2 SNX30 LRATD1 C18orf54 MBNL2 KIF13B DDX60 ACOT7 REEP4 FOXO3 TMEM38B MDM4 TAGLN2 BAMBI DDC RAP1B OSTM1 TMEM106B RCN1 PACSIN2 FAM111B RALYL ID1 SPATA20 NIPSNAP3A FANCI RXRA CDK1 BIRC5 SEMA3C LPAR3 RAD54L UGT8 DPYSL5 ERLIN2 ZWINT PJA2 HGD CHML CKS2 MYO1D MID1 PLPBP VTA1 SLC4A4 NRP1 RUMY2 SUSD2 TRIP13 VAT1 GOLGA8A RHOU PLCB4 PLPP1 FRY ZNF608 CIP2A BTD CPS1 PAK2 KITLG CBLN2 TOP2A KIAA1217 KIF22 TAOK3 KCNU1 RANBP3L SEMA6A SASS6 MLLT3 UGT2B11 ENAH NAALAD2 FOLH1 PPP2R5B PALLD SH3RF1 SORBS2 FAM111A NCAM2 PIK3IP1 RFWD3 JUN RANBP1 NUF2 GALNT3 SNX16 EPHA3 PRRG4 SLC37A1 BRCA2 KCNJ3 TANC1 ADGRL2 MANEA PHGDH SLC25A16 NRXN1 IGFBP5 MDK CD24 BUB1B ADGRG6 FBXL17 CDCA2 APP RPP25 TMC6 PFAS CENPM APOBEC3B BUB1 MCM10 TFPI SOD3 ERVMER34-1 BRIP1 MYNN RDX CDCA8 PSME4 DGLUCY FANCD2 SLC22A3 UGT2B10 SLC19A2 SLC2A12 DEK BAHCC1 STEAP1 MAPRE2 LYN KAT2B MAD2L1 G2E3 H2AJ LCP1 SLC16A1 MUTYH ATP2B1 TMTC3 KCNK1 CYP39A1 PLEKHH1 ACP3 AAK1 NAMPT CENPA GABARAPL1 WLS MYO6 BMX CDC25B PRSS23 TMEM50B NCAPG2 TRNT1 LUM EPB41L4B NCOA2 TRIB1 PRSS16
Column: NIHMS1544229-supplement-2.xlsx-Supplementary_Table_4-Unnamed_3
Caption: the CSS arm and 107 hits in the CSS + enzalutamide arm (Figure 1B; **Table S1**)

Paper: PMC6886683
